Gene lists read by software from the paper's tables and supplementary files (Rummagene). Names were converted to human gene symbols, whatever the organism studied; row order is not kept.

Genes (13): LY9, CD274, HAVCR1, LAG3, CCL22, CCL4, IL10, P2RY10, CCR7, ENPP1, EBI3, IL10RA, CCL3
Column: 42003_2025_9461_MOESM1_ESM.pdf-0-Gene

Paper: PMC12881371
